Paper: PMC10977671
Source: Rummagene, which extracts columns of genes from supplementary tables. Genes are given as human symbols even where the study used another organism, and not in the table's order.

Column: pone.0298264.s006.pdf-1-CD209
Genes (15): HLA-F, IL18, PKN1, PRDM1, CLEC4A, LAIR1, C6, LAX1, TNFRSF14, HLA-DOA, TRAT1, NOD2, DUSP10, RAP1GAP, C1RL

Column: pone.0298264.s006.pdf-1-C4BPA
Genes (15): CD79B, LY9, RSAD2, IL1B, HLA-DRA, CD40LG, HLA-DOB, C1QA, MYO1G, HLA-G, TAP1, CD84, WAS, TNFSF13B, C1S

Column: pone.0298264.s006.pdf-1-CD226
Genes (17): IL21R, CRTAM, FOXP3, GAPT, BCL3, NECTIN2, LAG3, LILRB3, CAMK4, PLA2G4A, P2RX7, CD8A, MCOLN2, TP53BP1, ARG2, CTSC, ITK

Column: pone.0298264.s006.pdf-1-C4B
Genes (17): TLR4, FCER2, LAT2, TREM1, CLEC10A, HLA-DMB, SCART1, UNC93B1, IRF1, RIPK2, FADD, RNF8, HLA-DMA, HLA-DRB1, IL18R1, CLEC4D, NCKAP1L

Column: pone.0298264.s006.pdf-2-TNF
Genes (8): CCL23, IL15, TNFRSF8, OSM, NGFR, IL1B, TNFSF10, TNFSF9

Column: pone.0298264.s006.pdf-2-FLT4
Genes (8): TNFRSF18, CCL21, TNFRSF14, IL21R, EPOR, CCR1, LTB, IL1R2

Column: pone.0298264.s006.pdf-2-KITLG
Genes (8): CXCL11, IL7, CCL27, CCR3, CCR7, BMPR1B, CSF2, CCL19

Column: pone.0298264.s006.pdf-2-KIT
Genes (7): CCL17, CD27, CCL22, IL18R1, CCR10, CSF1, XCR1

Column: pone.0298264.s006.pdf-2-CCL24
Genes (7): IL10, IL1A, IL18, CCL4, CXCL9, IL12RB2, CCL25

Column: pone.0298264.s006.pdf-2-VEGFB
Genes (7): IL3RA, AMH, CSF1R, IL10RA, CCR9, INHBB, IFNG

Column: pone.0298264.s006.pdf-2-CXCL13
Genes (7): TNFSF15, FASLG, CXCL10, TNFSF11, IFNLR1, IL23A, CCL3

Column: pone.0298264.s006.pdf-2-TGFB1
Genes (7): CXCL1, IL9R, LTA, IL22RA1, IL2RG, CSF3R, IL2RB

Column: pone.0298264.s006.pdf-3-AMHR2
Genes (6): IL12B, TNFRSF4, CCL7, CXCR5, TNFSF15, TNFRSF21

Column: pone.0298264.s006.pdf-3-TGFBR1
Genes (6): EDAR, CCR9, XCL1, CCL28, IL24, TNFRSF25

Column: pone.0298264.s006.pdf-3-CTF1
Genes (6): TNF, INHBC, CCL27, CXCL10, IL11, CCR6

Column: pone.0298264.s006.pdf-3-PF4
Genes (6): CXCR2, XCR1, IL2RG, PPBP, IL9R, PRLR

Column: pone.0298264.s006.pdf-3-EDA
Genes (6): CSF2, CCR10, IL23A, TNFRSF17, PDGFRB, CNTF

Column: pone.0298264.s006.pdf-3-CXCL12
Genes (6): IL7, CCL21, IL12A, CXCR6, VEGFD, OSM

Column: pone.0298264.s006.pdf-3-CCL26
Genes (5): CCR1, CXCL16, IFNA4, IL12RB1, CCL2

Column: pone.0298264.s006.pdf-3-CXCL13
Genes (5): TNFRSF1B, FAS, IL20RB, IL2RA, INHBA
